Source: Rummagene, which extracts columns of genes from supplementary tables. Genes are given as human symbols even where the study used another organism, and not in the table's order.

Genes (5): PER1 SIRT1 BMAL1 HDAC3 CLOCK
Column: ijms-21-03005.nxml--Name_of_CCG
Caption: induce a change in the circadian period and have an impact on health condition (**Table 1**)  Summary of possible effects of CCGs on healthCLOCKBMAL1PPARγCRYHDAC3PERSIRT1

Paper: PMC7215839
